Paper: PMC9513754
Source: Rummagene, which extracts columns of genes from supplementary tables. Genes are given as human symbols even where the study used another organism, and not in the table's order.

Column: v1.xml-Table_1-Gene
Genes (34): KIF5A SETX SPG11 ANXA11 CCNF C9orf72 TBK1 PFN1 VAPB MATR3 ALS2 HNRNPA2B1 ANG OPTN SOD1 TARDBP NEFH CHMP2B VCP FUS NEK1 DNAJC7 SQSTM1 ELP3 DCTN1 HNRNPA1 CFAP410 UBQLN2 TUBA4A TIA1 GLT8D1 CHCHD10 LGALSL ATXN2
